Paper: PMC13760479
Source: Rummagene, which extracts columns of genes from supplementary tables. Genes are given as human symbols even where the study used another organism, and not in the table's order.

Column: mmc2.xlsx-EpiSign_probes-Episignature_abbreviation
Genes (37): ATRX, BRWD3, CDKN1C, CHD2, CHD8, CREBBP, DIP2B, DNMT1, DNMT3A, EP300, FAM50A, H1-4, KANSL1, KAT6A, KAT6B, KDM2B, KDM4B, KDM5C, KMT2A, KMT2B, KMT5B, NSD2, PHF6, PQBP1, SETD1B, SETD2, SETD5, SMS, SOX11, SRCAP, TBX1, TET3, UBE2A, UBE3B, YARS2, YY1, ZNF711

Column: mmc2.xlsx-EpiSign_probes-Gene_s_or_region; mmc2.xlsx-EpiSign_probes-HGNC_gene_ID
Genes (42): ADNP, ATRX, BRWD3, CHD2, CHD7, CHD8, CREBBP, DIP2B, DNMT1, DNMT3A, DNMT3B, EHMT1, EP300, FAM50A, FMR1, H1-4, KANSL1, KAT6A, KAT6B, KDM2B, KDM4B, KDM5C, KMT2A, KMT2B, KMT5B, NSD1, PHF6, PQBP1, SETD1B, SETD2, SETD5, SMARCA2, SMARCA4, SMS, SOX11, SRCAP, TET3, UBE2A, UBE3A, YARS2, YY1, ZNF711

Column: mmc3.xlsx-Sheet_1-overlapping_genes
Genes (8): CCDC152, CFAP44, DTNA, GABRG1, PRDM9, SMIM24, SOSTDC1, TMEM232
